Source: Rummagene, which extracts columns of genes from supplementary tables. Genes are given as human symbols even where the study used another organism, and not in the table's order.

Genes (5): CCL18, IL10, IL18, IL6, NLRP3
Column: 41598_2024_Article_76190.nxml-Table_8-GENE

Paper: PMC11502785
